Paper: PMC8620942
Source: Rummagene, which extracts columns of genes from supplementary tables. Genes are given as human symbols even where the study used another organism, and not in the table's order.

Column: 13287_2021_2658_MOESM6_ESM.docx-0-Antibody
Caption: differentiation capability of the hiPSC cells a spontaneous differentiation protocol was performed adapted from [1**6**]  Additional file 1: Table S6. Antibody list to characterize neuroepithelial tissue
Genes (7): GFAP, MAP2, LHX2, OTX2, FGD6, DCX, PAX6
